Paper: PMC11865495
Source: Rummagene, which extracts columns of genes from supplementary tables. Genes are given as human symbols even where the study used another organism, and not in the table's order.

Column: 41467_2025_57277_MOESM4_ESM.xlsx-Figure_1-Unnamed_0
Genes (64): KMT5C, NSL1, RSF1, NCAPH2, DSN1, DNMT1, NCAPG2, ATRX, CENPF, SSRP1, CENPC, POLE3, KAT7, CHRAC1, CENPH, CENPB, SMC4, CENPO, SPC25, SPC24, UHRF2, CENPX, NDC80, CENPK, EZH2, MIS18BP1, CENPL, CENPU, INCENP, MIS12, KDM4A, CBX3, PRB3, PMF1, SIRT6, CDCA2, CBX1, CENPI, CENPN, CENPS, HELLS, SMC2, BIRC5, DAXX, KNL1, SETDB1, NUF2, CENPE, MACROH2A1, BAZ1A, AURKB, SMARCA5, SMARCAD1, LRWD1, CENPT, CENPV, ZWINT, CDCA8, BAZ1B, MIS18A, CPAP, NCAPD3, SUV39H1, CBX5

Column: 41467_2025_57277_MOESM4_ESM.xlsx-Figure_S3-Fig_S3_a
Genes (158): CEP41, CENPF, CEP135, CENPS, NUP62, KDM5C, CEP89, KDM4C, CEP290, SETDB1, ZNF618, CDCA8, CNTROB, C2CD3, BAZ1A, SMARCAD1, KIF11, MIS12, CEP250, BAZ1B, SPC25, CEP112, CEP85, INCENP, CEP131, SIRT6, NSL1, SSRP1, ITGB3BP, CHMP2A, CENPO, HELLS, FLYWCH1, MACROH2A1, CEP350, SUV39H1, CBX1, CEP63, PARD3, CENPB, CEP55, CBX5, RSF1, SPICE1, CENPH, CENPP, DLG1, DCTN1, ATRX, CKAP5, CNTLN, VPS4B, NCAPD3, CENPL, DNMT1, EZR, CENPM, PCNT, CEP44, FHOD1, KNL1, CENPI, CEP170, CHRAC1, MIS18BP1, LRWD1, NIN, NSFL1C, PMF1, NCAPH2, PCM1, NPM1, KLHL21, MAP9, SPC24, CETN3, CROCC, UHRF2, CHEK1, STIL, CENPK, SAXO6, RANBP1, CEP76, GPSM2, CDK2, SMC4, CCNF, BBS4, CBX3, AURKA, CENPX, CEP128, KMT5C, CEP152, CEP192, DAXX, NDE1, CCDC14, CDK5RAP2, CEP120, CEP83, UXT, CDCA2, PCLAF, BIRC5, PLK4, SMC2, PAFAH1B1, HJURP, RTTN, TMEM67, TUBE1, CEP162, ZWINT, KIF3B, SAC3D1, AKAP9, PPP1R35, KDM4B, CEP104, AURKB, PDCD6IP, ODF2, OFD1, CPAP, EZH2, CEP164, SMARCA5, CEP97, CENPN, CEP78, KDM4A, DSN1, WDR62, KIAA0753, OIP5, NCAPG2, CENPQ, NDC80, IKZF1, KAT7, CEP95, ESCO2, CENPC, NUF2, CEP57, SASS6, CENPT, CENPE, ASPM, CENPV, CETN2, CENPU, SPOUT1, CCP110, MIS18A, POLE3

Column: 41467_2025_57277_MOESM4_ESM.xlsx-Figure_S14-Fig_S14_a
Genes (64): CENPT, STAG1, SMC2, KMT5C, UHRF2, SSRP1, BIRC5, PMF1, CDCA2, HJURP, SUV39H1, CENPC, CENPK, KDM4A, CBX3, CHRAC1, CENPB, SMARCA5, CENPU, NSL1, CBX1, CENPH, CENPI, CENPV, MIS12, SETDB1, INCENP, MIS18BP1, NUF2, SPC25, LRWD1, SMARCAD1, SMC4, CENPF, STAG2, CENPM, SPC24, ATRX, BAZ1B, RSF1, CENPE, CDCA8, ESCO2, NCAPH2, KNL1, KAT7, CENPS, AURKB, DNMT1, DAXX, NCAPG2, CENPQ, DSN1, ZWINT, MACROH2A1, HELLS, NCAPD3, POLE3, BAZ1A, EZH2, PLK1, NDC80, CBX5, SIRT6
